Gene lists read by software from the paper's tables and supplementary files (Rummagene). Names were converted to human gene symbols, whatever the organism studied; row order is not kept.

Genes (9): CLOCK IGFBP3 IL7R MYC NR3C1 PLAU PTK2 S100B TBP
Column: OMCL2022-3334522.nxml--ID
Caption: shown in Table 1. The description of the nine model genes is shown in **Table 2**  Genes in prediction modelPLAUIL7RMYCS100BIGFBP3NR3C1PTK2BTAF1CLOCK

Genes (9): CLOCK IGFBP3 IL7R MYC NR3C1 PLAU PTK2B S100B TAF1
Column: OMCL2022-3334522.nxml--Symbol
Caption: shown in Table 1. The description of the nine model genes is shown in **Table 2**  Genes in prediction modelPLAUIL7RMYCS100BIGFBP3NR3C1PTK2BTAF1CLOCK

Paper: PMC8777392
